Source: Rummagene, which extracts columns of genes from supplementary tables. Genes are given as human symbols even where the study used another organism, and not in the table's order.

Genes (7): CD68 GAPDH IL18 IL6 TLR2 TLR4 TLR9
Column: kja-23796.nxml-Table_2-Gene

Paper: PMC11294876
